Source: Rummagene, which extracts columns of genes from supplementary tables. Genes are given as human symbols even where the study used another organism, and not in the table's order.

Genes (7): CLEC5A, GZMA, CD247, CD8A, TNFSF4, CCL2, PDCD1
Column: 41591_2019_654_MOESM4_ESM.xlsx-Supplemental_Table_6c-Unnamed_1
Caption: 6.5 mutations per Mb (250.5 mutations per exome), with an interquartile range (IQR) of 2.0–**1**  Supplementary Tables 1–9

Genes (8): CCL3, CD27, TNFSF8, PRF1, GZMB, PDCD1, GZMA, CD2
Column: 41591_2019_654_MOESM4_ESM.xlsx-Supplemental_Table_6c-Unnamed_2
Caption: 6.5 mutations per Mb (250.5 mutations per exome), with an interquartile range (IQR) of 2.0–**1**  Supplementary Tables 1–9

Genes (7): PRF1, TNFSF4, CD3E, CTLA4, LILRB2, CCL4, GZMB
Column: 41591_2019_654_MOESM4_ESM.xlsx-Supplemental_Table_6c-Unnamed_3
Caption: 6.5 mutations per Mb (250.5 mutations per exome), with an interquartile range (IQR) of 2.0–**1**  Supplementary Tables 1–9

Genes (7): CD40, IFNG, CCL5, GZMH, GNLY, CD28, FCGR2A
Column: 41591_2019_654_MOESM4_ESM.xlsx-Supplemental_Table_6c-Unnamed_4
Caption: 6.5 mutations per Mb (250.5 mutations per exome), with an interquartile range (IQR) of 2.0–**1**  Supplementary Tables 1–9

Genes (7): CLEC7A, NKG7, EOMES, CCL8, CD86, TNFSF4, HLA-A
Column: 41591_2019_654_MOESM4_ESM.xlsx-Supplemental_Table_6c-Unnamed_5
Caption: 6.5 mutations per Mb (250.5 mutations per exome), with an interquartile range (IQR) of 2.0–**1**  Supplementary Tables 1–9

Genes (6): CCL18, PRF1, CD86, CXCL9, CD28, HLA-B
Column: 41591_2019_654_MOESM4_ESM.xlsx-Supplemental_Table_6c-Unnamed_6
Caption: 6.5 mutations per Mb (250.5 mutations per exome), with an interquartile range (IQR) of 2.0–**1**  Supplementary Tables 1–9

Genes (7): GZMK, TNFRSF9, HLA-C, CCL19, CD80, CD14, CXCL10
Column: 41591_2019_654_MOESM4_ESM.xlsx-Supplemental_Table_6c-Unnamed_7
Caption: 6.5 mutations per Mb (250.5 mutations per exome), with an interquartile range (IQR) of 2.0–**1**  Supplementary Tables 1–9

Genes (6): VSIR, CD274, HLA-E, TBX21, LAIR1, CCL21
Column: 41591_2019_654_MOESM4_ESM.xlsx-Supplemental_Table_6c-Unnamed_8
Caption: 6.5 mutations per Mb (250.5 mutations per exome), with an interquartile range (IQR) of 2.0–**1**  Supplementary Tables 1–9

Genes (5): ITGAM, CXCL9, CD86, HAVCR2, HLA-F
Column: 41591_2019_654_MOESM4_ESM.xlsx-Supplemental_Table_6c-Unnamed_9
Caption: 6.5 mutations per Mb (250.5 mutations per exome), with an interquartile range (IQR) of 2.0–**1**  Supplementary Tables 1–9

Genes (5): FCGR3A, CXCL10, HLA-G, CD40, PDCD1
Column: 41591_2019_654_MOESM4_ESM.xlsx-Supplemental_Table_6c-Unnamed_10
Caption: 6.5 mutations per Mb (250.5 mutations per exome), with an interquartile range (IQR) of 2.0–**1**  Supplementary Tables 1–9

Genes (5): HFE, LILRB4, CD86, CXCL11, CD200
Column: 41591_2019_654_MOESM4_ESM.xlsx-Supplemental_Table_6c-Unnamed_11
Caption: 6.5 mutations per Mb (250.5 mutations per exome), with an interquartile range (IQR) of 2.0–**1**  Supplementary Tables 1–9

Genes (5): CXCL13, CD40, CD33, CD80, HLA-DMA
Column: 41591_2019_654_MOESM4_ESM.xlsx-Supplemental_Table_6c-Unnamed_12
Caption: 6.5 mutations per Mb (250.5 mutations per exome), with an interquartile range (IQR) of 2.0–**1**  Supplementary Tables 1–9

Paper: PMC6898788
